Source: Rummagene, which extracts columns of genes from supplementary tables. Genes are given as human symbols even where the study used another organism, and not in the table's order.

Genes (8): IRAK1, TLR4, TIRAP, NFKBIA, TLR9, NFKB1, TLR2, TLR5
Column: v1.xml-Table_I-Gene

Paper: PMC5238957
